Source: Rummagene, which extracts columns of genes from supplementary tables. Genes are given as human symbols even where the study used another organism, and not in the table's order.

Genes (14): NGFR, MCAM, CD44, NCAM1, ALCAM, CD9, THY1, NT5E, CXCR4, CD34, KIT, ITGB1, PTPRC, PECAM1
Column: 13287_2015_Article_204.nxml--Antibody
Caption: AFS cells after different passages in culture were analyzed with antibodies listed in Table **1**  List of antibodiesCD9CD29CD31CD34CD44CD45CD56CD73CD90CD105CD117CD146CD166CD184CD271HLA-ABCHLA-DRvWFAnti-human mitochondriaAnti-mouse CD31Anti-human CD31SSEA4Chicken anti-rabbitGoat anti-mouseHamster anti-mouse

Paper: PMC4628318
